Paper: PMC4546507
Gene lists read by software from the paper's tables and supplementary files (Rummagene). Names were converted to human gene symbols, whatever the organism studied; row order is not kept.

Column: v1.xml-Table_1-MMP
Genes (10): MMP15, MMP17, MMP2, MMP10, MMP9, MMP16, MMP24, MMP3, MMP14, MMP8
